Paper: PMC7290468
Gene lists read by software from the paper's tables and supplementary files (Rummagene). Names were converted to human gene symbols, whatever the organism studied; row order is not kept.

Column: toxins-12-00340.nxml--Surface_Marker
Caption: **Table 1**  Comparison of monocyte surface expression density (mean fluorescence intensity) in pre-dialysis samples compared to healthy control persons. Studies that reported % positive cells only without giving expression density are marked with an §. One study measured transcriptional activity for the given protein instead of surface expression by flow cytometry, this study is marked with an #. ↓, down-regulation, ↑, up-regulation, →, unchangedCD11bCD14CD16CD31CD36CD40CD68CD86CD95HLA-DRMAC-1TLR-2TLR-4TNF-R2CX3CR1CCR2ACEAChR
Genes (12): CD68, FAS, CD40, CD86, TLR4, CD36, CCR2, PECAM1, CD14, ACE, CX3CR1, TNFRSF1B
